Paper: PMC7374973
Gene lists read by software from the paper's tables and supplementary files (Rummagene). Names were converted to human gene symbols, whatever the organism studied; row order is not kept.

Column: 13293_2020_312_MOESM14_ESM.xlsx-BRAIN_CORTEX_HISAT-gene
Caption: aligned to reference genomes informed on the sex chromosome complement (Fig. 5; Additional file **14**)  Additional file 14: Differentially expressed genes between the sexes that were uniquely and jointly called between reference genomes. Genes that are differentially expressed between the sexes, male XY and female XX, for whole blood, brain cortex, breast, liver, and thyroid samples. Differentially expressed genes that are uniquely called when using either the default or sex chromosome complement informed reference genome and differentially expressed genes that were jointly called between the reference genomes
Genes (16): PLCXD1, ZFX, HSFY2, DDX3Y, RPS4Y1, USP9Y, TMSB4Y, NLGN4Y, TTC16, PUDP, PCDH11Y, UTY, KDM5D, ZFY, ZBED1, EIF1AY

Column: 13293_2020_312_MOESM14_ESM.xlsx-BREAST_HISAT-gene
Genes (138): ZFY, CYYR1, UHRF1, LAMB3, TMSB4Y, KLHDC7B, EYA2, FCRL5, FAM13C, RORC, ATP6V0A4, MME, SLC1A5, ERG, PPP1R14C, EHD3, RIPK3, ANXA8L1, ZNF622, NR5A2, KLHL29, PPP1R3C, MYOM3, AMIGO2, ADTRP, MYO1H, CNNM1, SFN, ROPN1, CCNA1, TP53AIP1, PPP2R3A, DCHS2, RASSF6, SMYD1, SYT8, STEAP3, POU2AF1, PUDP, KLK6, DPY19L2, TP63, CALML5, RNASE7, OLFM4, RNF125, PLCH1, SELP, PRDX5, MUC5B, CGREF1, FDCSP, KCTD14, VDR, WIPF3, KDM5C, P4HB, TCF7, TTYH1, KRT6B, RBBP8, CALML3, DSC3, SLC5A1, TMEM139, NECTIN1, PHGDH, THEM5, BBS12, DDX3Y, ATP6V1B1, FHAD1, DSG3, JPH2, PYGB, BPIFB2, MAPK8IP2, SSR4, ENAM, JCHAIN, FZD7, SFXN5, KDM6A, CNN2, PRKCH, SRGAP2B, ARHGEF35, SFRP1, SLC2A9, CYP4Z1, EFNA5, VAX2, EMP2, TIGD2, EIF1AX, GLYATL2, ZNF281, SEC61A1, TCN1, GALNT14, KCTD12, GRIA4, ITPRID1, CITED4, KDM5D, PSCA, ANTXRL, NLGN4Y, SMC1A, PNPLA4, TMX4, PTGS1, CXCL17, UTY, FAT2, ADCY4, KRT81, ADORA1, RPS4X, IRS1, CDKN2A, ZFX, EFEMP1, XKR4, COL4A3, USP9Y, LOC102723475, CCNO, SDC1, SRGAP2C, EIF1AY, SND1, IL3RA, ACTN1, C3, RPS4Y1, DERL3, SALL1

Column: 13293_2020_312_MOESM14_ESM.xlsx-LIVER_HISAT-gene; 13293_2020_312_MOESM14_ESM.xlsx-LIVER_STAR-gene
Genes (17): NKIRAS1, DDX3X, KDM6A, RPS4Y1, PNPLA4, PUDP, UTY, KDM5D, EIF1AY, DDX3Y, ZFX, KDM5C, RETREG1, USP9Y, ZFY, NLGN4Y, ARSD

Column: 13293_2020_312_MOESM14_ESM.xlsx-THYROID_HISAT-gene
Genes (24): USP9Y, ZFX, KATNIP, B3GALNT1, DDX3Y, SPESP1, KDM5D, FAM169A, EIF1AY, NLGN4Y, TMSB4Y, KDM5C, HS6ST3, EPHA6, PMP2, DCTD, GRIK4, SMC1A, TBL1Y, RPS4Y1, ZFY, UTY, ERFE, KDM6A

Column: 13293_2020_312_MOESM14_ESM.xlsx-BRAIN_CORTEX_STAR-gene
Genes (13): HSFY2, DDX3Y, UTY, ZFY, RPS4Y1, EIF1AY, TMSB4Y, NLGN4Y, ZFX, USP9Y, KDM5D, ZBED1, PCDH11Y

Column: 13293_2020_312_MOESM14_ESM.xlsx-BREAST_STAR-gene
Genes (162): ADTRP, FAT2, TTYH1, THEM5, EHD3, ACTN1, RORC, USP9Y, KRT6C, EFEMP1, STEAP3, COL4A3, OLFM4, CENPF, PPP2R5A, BPIFB2, ADCY4, ARHGEF35, ANTXRL, CCNO, TCF7, NECTIN1, SMYD1, DSC3, GALNT14, PRKCH, ROPN1, XKR4, XDH, ZNF622, ENAM, P4HB, CYYR1, SRGAP2B, UTY, CDKN2A, KDM5C, EIF1AX, MYO1H, SFXN5, FAM13C, CKMT1B, RASSF6, KLHL29, NR5A2, CNNM1, FKRP, RBBP8, DPY19L2, RIPK3, LAMB3, KCTD12, PPP2R3A, DERL3, RPS4X, CALML3, MME, SHROOM4, KLHDC7B, EYA2, CYP4Z1, GPX2, FCRL5, CXCL17, STARD8, ITPRID1, VAX2, ADORA1, SLC2A9, PSCA, UHRF1, MAPK8IP2, IRS1, KCTD14, SELP, KDM6A, VSNL1, TMEM139, GRIA4, ZFX, POU2AF1, CCNA1, TMX4, SMC1A, CITED4, SND1, PITX2, MUC5B, DSG3, WIPF3, METTL21A, ATP6V0A4, FHAD1, C3, ZNF281, ZFY, RPS4Y1, SDC1, CKMT1A, SFN, PRDX5, TP53AIP1, BBS12, EFNA5, KCNN4, FZD7, SLC1A5, PLCH1, FDCSP, RNF125, SRGAP2C, TIGD2, SFRP1, SSR4, RNASE7, ATP6V1B1, SGPP2, CNN2, DCHS2, MYBL2, PPP1R14C, JCHAIN, DDX3Y, TJP1, NLGN4Y, TMSB4Y, IL3RA, TCN1, PPP1R3C, FERMT1, VDR, GLYATL2, DLK2, PUDP, LAD1, AMIGO2, IGLL5, PTGS1, CALML5, KDM5D, KLHL21, CGREF1, NCCRP1, PYGB, SALL1, JPH2, MYOM3, SEC61A1, KRT6B, TP63, SLC5A1, EMP2, EIF1AY, PNPLA4, ERG, KLK8, MS4A14, SYT8, UNC5C, KRT81, ANXA8L1, PHGDH

Column: 13293_2020_312_MOESM14_ESM.xlsx-THYROID_STAR-gene
Genes (23): NLGN4Y, TBL1Y, TMSB4Y, USP9Y, EIF1AY, B3GALNT1, PMP2, DDX3Y, ZFX, KDM5D, KDM5C, KATNIP, FAM169A, SPESP1, GRIK4, KDM6A, UTY, RPS4Y1, HS6ST3, ZFY, DCTD, ERFE, EIF1AX

Column: 13293_2020_312_MOESM13_ESM.xlsx-BLOOD_HISAT-gene; 13293_2020_312_MOESM13_ESM.xlsx-BLOOD_HISAT-gene_1; 13293_2020_312_MOESM13_ESM.xlsx-BLOOD_STAR-gene; 13293_2020_312_MOESM13_ESM.xlsx-BLOOD_STAR-gene_1; 13293_2020_312_MOESM13_ESM.xlsx-BRAIN_HISAT-gene; and 15 more
Caption: complement informed reference genome compared to aligning to a default reference genome (Additional file **13**)  Additional file 13: Gene expression for XY homologous genes. X chromosome expression for 26 X and Y homologous genes (AMELX, ARSD, ARSE, ARSF, CASK, GYG2, HSFX1, HSFX2, NLGN4X, OFD1, PCDH11X, PRKX, RBMX, RPS4X, SOX3, STS, TBL1X, TGIF2LX, TMSB4X, TSPYL2, USP9X, VCX, VCX2, VCX3A, VCX3B, ZFX). Difference in gene expression for when male XY and female XX samples were aligned to a default and sex chromosome complement informed reference genome for each tissue. Little to no difference in gene expression between default and sex chromosome complement informed reference genome alignment was observed for 25 of the 26 X and Y homologous genes for both male XY and female XX samples using either HISAT or STAR. The log2 fold increase in expression for PCDH11X when aligned using HISAT was 0.4, 0.28, 0.33, 0.16, and 0.16 for whole blood, brain cortex, breast, liver, and thyroid, respectively. The greatest increase in expression was observed for PCDH11X in female whole blood at a log2 fold increase of 0.4
Genes (26): ARSL, TMSB4X, VCX, STS, RPS4X, HSFX1, ARSD, OFD1, USP9X, RBMX, TGIF2LX, VCX3A, NLGN4X, ARSF, GYG2, AMELX, VCX2, PCDH11X, CASK, HSFX2, SOX3, TBL1X, VCX3B, PRKX, TSPYL2, ZFX
